Source: Rummagene, which extracts columns of genes from supplementary tables. Genes are given as human symbols even where the study used another organism, and not in the table's order.

Genes (18): PTGS2, TP53, CDK2, GAPDH, CYP19A1, STAR, SIRT1, PCNA, JAK2, CCND2, CCND1, HSD3B1, STAT3, AKT1, BCL2, KRAS, CCNE2, BAX
Column: 12864_2026_12546_MOESM2_ESM.xlsx-Table_S2-Unnamed_1

Genes (157): IRAK4, CHEK2, CDK1, FGF20, CDC27, HSPB1, TFDP3, CDC6, FGFR4, ANAPC1, CAMK2A, CALML4, SMC1B, CDC14A, CACNB2, TAOK1, BUB1B, NDC80, NRTN, NTF3, PPP2R5C, PDGFD, PPM1A, PRKCA, MRAS, NGFR, PLA2G4A, NTRK1, AKT3, CDK2, TAB1, FZR1, RAP1A, CCNB3, MCM4, MAP2K3, CALM2, PTPN5, MCM5, CCND1, KNL1, PPP3R1, IL1B, YWHAH, MCM2, ADCY9, CDC25A, CRK, FAS, PDGFRA, CCND3, BDNF, KIT, TICRR, NTRK2, NRK, PPM1B, HDAC2, FGF7, RAC1, PDS5B, ESPL1, FGF1, FGF8, MAP3K1, FBXO43, YWHAZ, PDGFRB, MAP2K6, PDE3B, FGF16, TGFBR1, RASGRP1, MAPK8IP3, MAP2K2, CACNA1I, SOS2, FGF10, CCNE2, FGF2, TTK, ANGPT1, SGO1, CASP3, FGF3, DUSP4, PIK3R2, CACNA2D4, RBX1, PLK1, TRAF6, INSR, AREG, RAP1B, MOS, MAPK11, RASGRP3, ORC2, MAPK12, CHEK1, TRAF2, MAP3K12, WEE2, PPP3CA, BUB1, NFATC3, NFATC1, CDKN2C, MAP3K13, IL1R1, CDT1, ADCY1, PRKACB, CACNA2D3, CDC14B, KITLG, MET, ANAPC5, CDC26, CCNA1, RPS6KA5, PIK3R1, MCM3, CPEB1, PTPRR, PIK3CB, PPP1CB, AURKB, GNA12, DDX11, RASA2, PLA2G4B, PAK1, E2F1, MAD2L1BP, CDC45, VEGFD, ATRX, ANGPT2, CDC20, HGF, SKP1, AR, CCNB1, GNAI1, ATF2, PPP2R5D, TRIP13, CACNA2D1, RAC2, CACNG4, MAPK10, MAP3K9, GADD45A, KRAS, CAMK2D, ERBB4
Column: 12864_2026_12546_MOESM2_ESM.xlsx-Table_S8-Table_S8_Information_on_genes_in_the_PPI_network

Paper: PMC12903746
